Source: Rummagene, which extracts columns of genes from supplementary tables. Genes are given as human symbols even where the study used another organism, and not in the table's order.

Genes (1850): A2ML1, AAAS, AACS, ABAT, ABCG1, ABCG2, ABHD12, ABHD14A-ACY1, ABHD16B, ABHD17B, ABHD8, ABL2, ABLIM3, ABRAXAS1, ACAA1, ACAD9, ACAT2, ACBD3, ACLY, ACO1, ACOT11, ACOT4, ACOX1, ACOX3, ACSM3, ACSS1, ACSS2, ACTB, ACTR3B, ACY1, ADAMTS1, ADAMTS6, ADAMTSL4, ADCK5, ADCY9, ADGRF4, ADGRG2, ADH1A, ADM, ADM2, ADNP, ADORA2B, ADRB1, ADRB2, ADSL, ADTRP, AEBP1, AFF1, AFG2B, AFG3L2, AGTRAP, AHCYL2, AHNAK2, AHR, AIFM2, AJAP1, AJUBA, AKAP1, AKAP6, AKIRIN1, AKR1C1, AKR1C2, AKR1C3, ALDH7A1, ALDOC, ALG2, ALG6, ALKBH5, ALKBH6, ALOX15B, AMIGO3, AMMECR1L, AMOTL2, AMPD2, ANAPC5, ANGPTL4, ANGPTL6, ANK1, ANKLE1, ANKLE2, ANKRD10, ANKRD13D, ANKRD33B, ANKRD36, ANKRD54, ANOS1, ANPEP, ANTXR2, ANXA4, ANXA7, ANXA8, ANXA8L1, AOC2, AP1G2, AP1M2, AP1S2, AP2M1, APBB2, APEH, APLN, APOBEC3G, APOE, APOL2, APP, ARC, ARFGEF2, ARG2, ARHGAP32, ARHGAP42, ARHGEF18, ARHGEF2, ARHGEF3, ARHGEF40, ARHGEF9, ARID1A, ARID5B, ARIH1, ARL2, ARL4C, ARL5B, ARL6IP5, ARL8A, ARMC9, ARNT2, ARPC1A, ARPC1B, ARPC3, ARPIN, ARRB1, ARRDC4, ARSA, ASAP1, ASL, ASMTL, ASPM, ATAD3B, ATF3, ATG4C, ATP13A1, ATP1A1, ATP1B3, ATP2B4, ATP5F1D, ATP5MC1, ATP5MC2, ATP5MC3, ATP5PD, ATP5PO, ATP6V0A2, ATP8B1, ATP9A, ATPAF1, ATPSCKMT, ATXN2, ATXN2L, AUH, AURKA, AXL, B3GLCT, B3GNT2, B4GALNT2, B4GAT1, BABAM2, BAG1, BAG3, BAIAP2, BAIAP2L1, BAMBI, BAZ1B, BBC3, BBOX1, BBS12, BBS4, BCAR3, BCHE, BCL6, BCL7B, BEST1, BEST3, BGLAP, BGN, BHLHE41, BICC1, BIRC3, BIVM, BIVM-ERCC5, BMP2, BNC2, BNIP3, BNIPL, BOLA3, BOP1, BORCS8, BRI3, BRPF3, BRWD1, BSCL2, BST2, BTG1, BUD13, C12orf75, C12orf76, C1R, C1RL, C1S, C1orf174, C1orf21, C3, C3orf18, C6orf120, C8orf44-SGK3, C9orf40, CA12, CA2, CA9, CABLES1, CACUL1, CADM1, CALB1, CALM1, CALM3, CALML3, CALML5, CAPG, CAPN1, CAPN8, CARS2, CASP14, CAT, CBL, CBLC, CBX4, CBX5, CCDC117, CCDC134, CCDC150, CCDC152, CCDC163, CCDC27, CCDC50, CCDC6, CCDC86, CCDC90B, CCK, CCL20, CCN1, CCN2, CD163L1, CD24, CD55, CD59, CD68, CD70, CD83, CDC25A, CDC34, CDC42EP3, CDC42SE1, CDC50B, CDC7, CDC73, CDCA7, CDH2, CDH3, CDHR1, CDIN1, CDK15, CDK16, CDK2AP2, CDK5, CDKN1A, CDRT4, CELSR1, CELSR3, CENPS, CENPV, CEP15, CEP41, CEP78, CEP89, CERCAM, CERS4, CFAP157, CFAP251, CFAP58, CFH, CHAF1B, CHD1L, CHDH, CHKB, CHMP2A, CHMP2B, CHMP3, CHORDC1, CHRNA7, CIITA, CILK1, CIPC, CIRBP, CKAP4, CKMT1A, CKMT1B, CLASP2, CLCA2, CLCN5, CLCN7, CLDN11, CLDN23, CLIC3, CLIP4, CLK4, CLPTM1, CLTB, CLTCL1, CLTRN, CLU, CMPK2, CMTM8, CMYA5, CNKSR2, CNNM1, CNOT12, CNTN1, CNTNAP3B, COBL, COL13A1, COL17A1, COL4A1, COL4A2, COL4A5, COP1, COPS7A, COQ10A, COQ2, CORO6, COTL1, COX5B, COX6B1, COXFA4, CPA4, CPSF4, CRABP2, CRAT, CREB5, CREBBP, CREBRF, CREG1, CRELD2, CRLS1, CRTC2, CRY1, CRYAB, CSF1, CSF2, CSF3, CSNK1A1, CSNK1G3, CSRNP1, CSRP2, CSTA, CSTB, CTC1, CTDSP1, CTDSPL, CTH, CTSV, CUL7, CXCL1, CXCL16, CXCL8, CXXC1, CXorf38, CYB561D1, CYB5R1, CYP1A1, CYP24A1, CYP2U1, CYP51A1, CYREN, CYTH3, D2HGDH, DALRD3, DAP, DAPK1, DARS2, DBNDD1, DBNL, DBR1, DCAF4, DCAF6, DCP1A, DDAH1, DDHD1, DDI2, DDIT3, DDIT4L, DDX3Y, DDX59, DDX60, DDX60L, DECR1, DENND2B, DENND2C, DEPDC1, DERA, DESI2, DEXI, DGCR6L, DGKD, DHCR24, DHCR7, DHRS1, DHRS9, DHX32, DHX58, DIAPH3, DIS3L, DKC1, DKK1, DLC1, DLD, DLG3, DNAJA1, DNAJA4, DNAJB1, DNAJB11, DNAJB4, DNAJB6, DNAJB9, DNAJC1, DNAJC3, DNAJC6, DOCK7, DOCK9, DOHH, DOK1, DONSON, DPY19L2, DPYSL2, DQX1, DRAM1, DRC4, DRC9, DSC1, DSC2, DSG1, DSG3, DTX3L, DUOX1, DUOXA1, DUOXA2, DUSP1, DUSP10, DUSP18, DUSP22, DVL2, DYNC2I2, DYNC2LI1, DYRK1A, DYRK3, DYSF, E2F7, EAF1, EBPL, ECI2, EDA, EDA2R, EDF1, EDN1, EDN2, EEF1A1, EFCAB6, EFNA1, EGLN3, EGR1, EHD4, EHMT1, EIF1, EIF2AK4, EIF2B3, EIPR1, ELAPOR1, ELAVL1, ELAVL2, ELF3, ELL2, ELMO3, ELMOD3, ELOVL4, ELOVL6, ELP1, EMC8, EML1, EML2, ENO2, ENO3, ENOSF1, EPB41L1, EPC1, EPCAM, EPGN, EPHA2, EPN3, EPS8, ERG28, ERO1B, ETHE1, ETNK1, ETS1, ETS2, EVA1A, EXOC4, EXOSC6, EXPH5, F2R, F3, FAABTP, FAAH, FAAP100, FABP5, FADS1, FADS2, FADS3, FAHD2A, FAM110A, FAM110B, FAM114A1, FAM151A, FAM168A, FAM174C, FAM228B, FAM234A, FAM76A, FAM91A1, FANK1, FAR2, FARSB, FASN, FAXC, FBLN2, FBN2, FBXO10, FBXO2, FBXO30, FBXO31, FBXO32, FBXO36, FBXO6, FBXW7, FCGR1A, FCMR, FDFT1, FDPS, FDX1, FEM1C, FERMT1, FERRY3, FGF1, FGF19, FGFBP1, FGGY, FHDC1, FHIP2A, FHL2, FHL3, FICD, FILIP1L, FIS1, FKBP15, FKBP1B, FKBP4, FKBP5, FKTN, FLNC, FNBP4, FNDC10, FNIP1, FOLR3, FOSL1, FOXJ2, FOXP1, FPGT, FPGT-TNNI3K, FST, FSTL1, FSTL3, FTH1, FTL, FUS, FUT8, FXR2, FXYD3, FZD10, GABARAPL1, GABRE, GADD45A, GADD45B, GALM, GALNT1, GALNT5, GANC, GAS2L3, GATA3, GATC, GATD3, GBP6, GCK, GCNT2, GDAP1, GDF15, GDNF, GDPD3, GEM, GET1, GET4, GFER, GFPT1, GGA2, GGT1, GID8, GINS3, GJB2, GJB5, GJB6, GLA, GLIS3, GLMP, GLT8D2, GLUD1, GLUL, GM2A, GMDS, GNAI2, GNB2, GNPDA1, GOLGA1, GOLGA4, GOLGA5, GOLPH3, GPAA1, GPR157, GPR15LG, GPR176, GPR37, GPRASP3, GPRC5A, GPRC5C, GPT2, GPX8, GRAMD2A, GREP1, GRHL1, GRIP2, GRK3, GRSF1, GSDMC, GSK3B, GSN, GSPT1, GSR, GSS, GSTK1, GSTM1, GTF2H3, GTF2H5, GTF2I, GTF3A, GUF1, GULP1, GXYLT1, GYS1, H1-0, H1-2, H2AC25, H2AC6, H2AJ, H2AX, H2BC11, H2BC18, H2BC21, H2BC5, H3C10, H3C14, H3C15, H3C4, H4C14, H4C15, H4C16, H4C5, H4C8, H6PD, HACD4, HADHB, HARS2, HCAR2, HCAR3, HDAC9, HDHD5, HECA, HELZ2, HERPUD1, HES2, HEXB, HIVEP3, HJURP, HKDC1, HMGA2, HMGCR, HMGCS1, HNRNPA1, HNRNPA1L2, HNRNPAB, HNRNPU, HPCAL1, HPS6, HRNR, HS3ST2, HS6ST2, HSD17B4, HSD3B7, HSDL2, HSF2, HSH2D, HSP90AA1, HSP90B1, HSPA5, HSPA8, HSPB8, HSPH1, HTATSF1, IBA57, ICAM4, ICMT, ICOSLG, ID1, ID2, IDH1, IDH2, IDI1, IFI44, IFI44L, IFI6, IFIH1, IFIT1, IFIT2, IFIT3, IFIT5, IFNB1, IFNGR1, IFNL3, IFRD1, IFT140, IFT22, IFT46, IFT88, IGF2R, IGFBP3, IGFBP7, IGSF3, IKBKE, IL16, IL1A, IL1RN, IL20, IL20RB, IL21R, IL22RA1, IL24, IL33R, IL6, IL6R, IL6ST, IL7R, IMPA2, IMPACT, IMPDH2, INA, INPP1, INTS13, INTS15, INTS4, IP6K1, IPMK, IQCH, IQCJ-SCHIP1, IQCK, IRF9, IRS2, IRX4, ISYNA1, ITGA10, ITGB1, ITGB4, ITGB6, IVD, IVL, JAK3, JMJD1C, JMJD6, JMJD7, JMJD7-PLA2G4B, JMY, JOSD2, JUN, JUP, KATNA1, KBTBD4, KBTBD6, KCNIP3, KCNK6, KCNQ5, KCNS1, KCTD14, KCTD3, KCTD5, KDF1, KDM4B, KDM5C, KDM6A, KDSR, KHDRBS1, KIAA0319L, KIAA0586, KICS2, KIFAP3, KLC1, KLF11, KLF3, KLF7, KLHDC8B, KLHL2, KLHL21, KLHL23, KLHL24, KLHL27, KLHL5, KLK10, KLK11, KLK9, KLRG2, KNOP1, KPRP, KREMEN1, KREMEN2, KRT14, KRT15, KRT16, KRT17, KRT19, KRT2, KRT5, KRT6A, KRT6B, KRT6C, KRT76, KRT80, KTN1, LAD1, LAMA2, LAMA3, LAMC2, LAMP1, LANCL1, LAPTM4B, LARP1, LATS2, LCAT, LDAF1, LDHA, LDLR, LDLRAD3, LEMD3, LEPR, LETM1, LIG1, LIMCH1, LIPT2, LMBR1, LMNA, LMNB1, LMO7, LMTK2, LNPK, LONP1, LPAR3, LPIN1, LPIN2, LRAT, LRIF1, LRP10, LRP4, LRP5, LRRC27, LRRC28, LRRC49, LRRD1, LRRFIP1, LTBP1, LURAP1L, LY6D, LY75, LY75-CD302, LYAR, LYPD3, LYSMD2, LZTR1, MAEA, MAF1, MAFB, MAFF, MAGED1, MAGEF1, MAGI2, MALL, MALT1, MAML2, MAN1B1, MAN2B2, MAN2C1, MANF, MAOA, MAP1B, MAP1LC3B, MAP2K1, MAP2K3, MAP2K5, MAP3K11, MAP3K15, MAP3K20, MAP3K7CL, MARCO, MASP2, MAST2, MATR3, MBD4, MBNL2, MBP, MCHR1, MCM5, MCM6, MCM9, MCRIP1, MCUR1, MEAK7, MEF2D, MEST, METTL14, MFSD6, MGLL, MICAL1, MID1, MIER2, MIMS2, MIPEP, MIS12, MITF, MLEC, MLKL, MLLT11, MMAB, MMGT1, MMP3, MMP9, MMRN2, MNMIP1, MOB3A, MOB3C, MORC2, MOV10, MOXD1, MRC2, MRI1, MRPL16, MRPL17, MRPL24, MRPL40, MRPL41, MRPS6, MRTFA, MSMO1, MSN, MSRA, MSX2, MT-ATP6, MT-ATP8, MT-CO1, MT-CO2, MT-CO3, MT-ND4L, MTARC1, MTARC2, MTCH1, MTDH, MTHFD1, MTMR11, MTSS1, MVD, MVK, MX1, MX2, MXRA5, MYCBP, MYD88, MYEF2, MYO1B, MYO5B, MYORG, N4BP2L1, NAB1, NAB2, NADK, NAGK, NAT1, NBAS, NBEAL2, NBN, NCF2, NCOA3, NCR3LG1, NDN, NDRG2, NDST2, NDUFA8, NDUFB5, NDUFB9, NDUFS2, NDUFV1, NECTIN2, NEDD4, NEDD4L, NEDD9, NEFM, NEK6, NEK7, NET1, NETO2, NEURL1, NFAT5, NFE2L2, NFKBIA, NFS1, NGF, NGFR, NGLY1, NHLH2, NHLRC3, NICN1, NID1, NID2, NIPA2, NIPSNAP1, NIPSNAP2, NIPSNAP3A, NKAPD1, NKX1-2, NLGN4X, NLGN4Y, NMI, NNT, NOL4L, NOM1, NOMO2, NOP14, NPDC1, NPRL2, NR0B1, NR1D1, NR1D2, NR2F6, NR4A1, NR4A2, NRG1, NRP1, NSDHL, NSG1, NSMAF, NT5C1B-RDH14, NTN4, NUBPL, NUDCD3, NUDT1, NUDT11, NUDT4, NUDT8, NUP133, NUP153, NUS1, NXPE3, OAS2, OAZ2, ODC1, OGA, OGG1, OMA1, OPLAH, ORC6, OSBP2, OSBPL10, OSBPL5, OSBPL7, OSER1, OSGIN1, OSR2, OSTM1, OVGP1, OVOL1, OXSR1, OXTR, P3H1, P3H2, P3H4, PAAF1, PACC1, PAK1, PAK4, PAK6, PALLD, PALM2AKAP2, PANX1, PAPPA, PARP3, PARP9, PASK, PATJ, PAX8, PBX3, PCBP4, PCDHGA1, PCDHGA11, PCDHGA12, PCDHGA3, PCDHGA4, PCDHGA5, PCDHGA6, PCDHGA7, PCDHGA8, PCDHGA9, PCDHGB1, PCDHGB2, PCDHGB3, PCDHGB6, PCDHGB7, PCDHGC3, PCDHGC4, PCDHGC5, PCF11, PCIF1, PCNX4, PCOLCE2, PCSK7, PCSK9, PCYOX1, PDCD5, PDE4DIP, PDIA4, PDLIM2, PDP1, PDPN, PDRG1, PDXK, PEA15, PEG10, PERP, PEX11B, PFKL, PFN1, PFN2, PGAP2, PGD, PGGHG, PHACTR3, PHF6, PHKA2, PHKB, PHKG1, PHLDA1, PHPT1, PHYH, PHYHIPL, PI4K2A, PIAS2, PIAS3, PIF1, PIGO, PIGS, PIK3AP1, PIK3C3, PIK3IP1, PIM3, PIP5K1A, PIR, PISD, PITPNC1, PITPNM3, PIWIL4, PKD1, PKD1L3, PKP1, PKP3, PLA2G4C, PLA2G4D, PLA2G4E, PLA2G4F, PLAAT4, PLAT, PLCB4, PLCD1, PLCG1, PLCXD2, PLD1, PLD5, PLD6, PLEKHG5, PLEKHN1, PLIN2, PLK2, PLK3, PLOD2, PLSCR1, PM20D2, PMAIP1, PML, PMM1, PNLDC1, PNMA1, PNMA8B, PNPO, PNRC1, POFUT1, POGLUT3, POLD4, POLG, POLR2A, POLR2D, POLR2I, POLR2J3, POLRMT, POP5, POTEE, PPIC, PPIF, PPIL2, PPIP5K2, PPM1D, PPM1L, PPP1CC, PPP1R14C, PPP1R15A, PPP1R16A, PPP1R3B, PPP1R3F, PPP2R1B, PPP3CC, PPP4R1, PPP4R2, PPRC1, PREP, PRKCH, PRKCI, PRNP, PROCR, PROSER1, PRR13, PRXL2A, PSD3, PSG1, PSG5, PSG6, PSG8, PSG9, PSMD2, PSMD3, PTGER4, PTGR1, PTGS2, PTK6, PTK7, PTPN4, PTPRG, PTPRR, PTPRZ1, PTRH1, PWWP2A, PXDC1, PYGB, PYGL, PYM1, QRICH1, QSOX1, R3HCC1, RAB11A, RAB11FIP4, RAB22A, RAB32, RAB38, RAB3B, RAB3D, RAB6B, RAB7B, RABL2B, RAD23B, RAD51, RAD54L2, RAE1, RAET1E, RAET1G, RAP2B, RAPGEF3, RARB, RASA4, RASA4B, RASAL2, RASD1, RASGEF1A, RASSF1, RAVER1, RBCK1, RBPMS, RC3H1, RCAN1, RCN2, RDH14, RECK, RELB, REPIN1, REPS2, RETSAT, REX1BD, REXO1, RFC5, RFX2, RGMB, RGP1, RGS16, RGS18, RGS2, RHBDL2, RHCG, RHNO1, RHOB, RHOBTB3, RHPN2, RIC1, RIGI, RIN1, RINT1, RLF, RMDN1, RMND5A, RNASE7, RND1, RND3, RNF10, RNF103-CHMP3, RNF11, RNF128, RNF14, RNF141, RNF24, RNF43, RNFT2, RNPEP, ROBO4, RPA3, RPGRIP1L, RPL10A, RPL12, RPL17-C18orf32, RPL23, RPL29, RPL37A, RPP25, RPS10, RPS10-NUDT3, RPS12, RPS21, RPS24, RPS6KC1, RRAS2, RSRC2, RSRP1, RSU1, RTCA, RTKN, RTN4, RTTN, RUBCNL, RUNDC1, RUNX1, S100A10, S100A11, S100A16, S100A2, S100A6, S100A8, S100A9, S1PR1, S1PR5, SACK1D, SAMD3, SAMD9, SAMD9L, SASH1, SAT1, SCAF4, SCAF8, SCD, SCEL, SCHIP1, SCNN1B, SCP2, SCPEP1, SCRN2, SCRN3, SDCBP, SDCBP2, SDF2L1, SDF4, SDK1, SEC14L2, SEC22C, SEC24D, SEL1L3, SELENOP, SELENOW, SELPLG, SEMA3A, SEMA3E, SEMA4B, SEMA4F, SENP8, SEPHS2, SERPINB1, SERPINB10, SERPINB11, SERPINB2, SERPINB3, SERPINB4, SERPINB5, SERPINB8, SERPINE1, SERPINE2, SESN2, SETMAR, SF3B6, SFPQ, SFRP1, SGK1, SGK3, SGSM3, SH2D3A, SH2D5, SH3BGRL3, SH3BP4, SH3BP5, SH3TC1, SHC1, SHFL, SHISA2, SHMT1, SIMC1, SIRT3, SIRT5, SIX4, SKIC3, SLAIN2, SLBP, SLC13A5, SLC16A2, SLC16A4, SLC19A2, SLC1A3, SLC1A4, SLC24A5, SLC25A1, SLC25A25, SLC25A33, SLC25A43, SLC26A6, SLC2A4RG, SLC30A5, SLC31A2, SLC33A1, SLC35G2, SLC36A4, SLC38A2, SLC39A14, SLC41A3, SLC43A1, SLC43A3, SLC47A1, SLC48A1, SLC4A2, SLC4A7, SLC52A3, SLC5A3, SLC66A3, SLC6A6, SLC6A9, SLC7A11, SLC7A2, SLC7A5, SLC7A8, SLC9A1, SLC9A9, SLCO5A1, SLFN5, SLIT2, SMARCA2, SMARCAL1, SMARCC2, SMC1A, SMC4, SMCHD1, SMG5, SMIM13, SMOC1, SMS, SMURF2, SNAPC1, SNX17, SNX18, SNX19, SNX9, SOCS3, SORBS2, SORL1, SPAG1, SPATA33, SPCS1, SPEF2, SPHK1, SPIN4, SPINK5, SPIRE1, SPNS1, SPR, SPRR1A, SPRR1B, SPRR2A, SPRR2D, SPSB1, SPSB2, SPTLC3, SQLE, SQOR, SQSTM1, SRC, SRGAP1, SRP68, SRSF8, SRSF9, SRXN1, SS18L1, SSBP2, SSH1, SSH3, ST6GALNAC2, ST6GALNAC5, STAC, STAG1, STARD10, STARD13, STARD5, STAT1, STAT2, STC2, STEAP4, STIL, STIMATE, STIMATE-MUSTN1, STING1, STIP1, STK17A, STK3, STK38, STN1, STRADA, STX1A, STX3, STXBP6, SUCLG1, SULT2B1, SUMF1, SUMF2, SUOX, SUSD1, SWAP70, SYBU, SYMPK, SYNE1, SYPL1, SYTL2, TACC2, TADA3, TAF4B, TAF6L, TAF7, TAF9B, TAPBPL, TARBP1, TARS2, TATDN2, TBC1D15, TBC1D4, TBC1D5, TBC1D9, TBCB, TBX19, TBX3, TCERG1, TCN1, TCP11L1, TCTN1, TDRD7, TENM3, TENT5C, TERF2IP, TET1, TET2, TFAP2C, TFCP2L1, TFE3, TFEB, TGFB2, TGFBR2, TGIF2, TGM1, TGM2, THAP2, THAP9, THBS2, THEMIS2, THRA, THUMPD2, THY1, TIAM1, TICAM2, TIMM29, TIMP3, TINF2, TKFC, TLE1, TLL1, TM7SF3, TM9SF3, TMBIM4, TMC6, TMC7, TMEM107, TMEM109, TMEM125, TMEM126A, TMEM129, TMEM132A, TMEM140, TMEM141, TMEM144, TMEM154, TMEM165, TMEM175, TMEM181, TMEM185B, TMEM192, TMEM245, TMEM248, TMEM254, TMEM259, TMEM39A, TMEM40, TMEM41A, TMEM45B, TMEM63A, TMEM79, TMEM80, TMEM92, TMEM9B, TMSB10, TNFAIP3, TNFAIP8, TNFRSF10A, TNFRSF10D, TNFRSF1B, TNFRSF21, TNFRSF25, TNFSF10, TNFSF15, TNFSF18, TNIP2, TNKS2, TNS4, TOMM40, TOR1B, TOR3A, TP53BP2, TP53I3, TPRA1, TRAF4, TRAM2, TRIB1, TRIB2, TRIB3, TRIM11, TRIM21, TRIM22, TRIM24, TRIML2, TRIP6, TRMO, TRPT1, TSC22D1, TSC22D2, TSLIG3A, TSPAN1, TSPAN5, TSPAN6, TSPYL4, TSR3, TTC19, TTC22, TTC31, TTLL12, TTLL7, TUBA1A, TUBG2, TUFT1, TVP23C-CDRT4, TWIST2, TXNDC11, TXNDC17, TXNRD1, TXNRD3, TYMS, TYRO3, TYSND1, TYW1B, UAP1, UBA7, UBAC1, UBASH3B, UBE2J1, UBE2O, UBE2S, UBE3A, UBFD1, UCHL1, UCK2, UCP2, UGCG, ULBP1, UNG, UPK1B, UPK3BL1, USB1, USH1G, USP18, USP19, USP30, USP36, USP4, USP49, USP6NL, UTS2B, UVRAG, VAMP3, VAMP8, VCPIP1, VEZT, VGLL4, VIPR1, VOPP1, VPS35L, VPS36, VPS8, VRK2, VWDE, WASF3, WASHC3, WBP1L, WDR11, WDR13, WDR43, WDR5, WDR6, WDR62, WDR75, WDR91, WNT7A, WWC1, WWC2, XAF1, XBP1, XPC, XPO6, XXYLT1, XYLB, YARS2, YBX1, YBX3, YKT6, YOD1, YWHAH, YY1, ZBED2, ZBED5, ZBTB16, ZBTB38, ZC3H12A, ZC3H7A, ZC3HAV1, ZC4H2, ZDHHC4, ZDHHC6, ZDHHC7, ZEB1, ZFAND5, ZFP36, ZFX, ZFYVE9, ZHX2, ZNF114, ZNF134, ZNF165, ZNF180, ZNF215, ZNF219, ZNF254, ZNF287, ZNF30, ZNF420, ZNF429, ZNF444, ZNF526, ZNF561, ZNF578, ZNF580, ZNF582, ZNF618, ZNF622, ZNF624, ZNF644, ZNF667, ZNF697, ZNF750, ZNF75D, ZNF841, ZNF860, ZNFX1, ZSWIM6, ZYX
Column: Table_2.xlsx-C10orf99_EmptyVector_LogFC-Symbol; Table_2.xlsx-C10orf99_EmptyVector_LogFC-NCBI_Link
Caption: genes (DEGs) between the C10orf99-transfected NHEKs and empty plasmid-transfected NHEKs ( Figure 3B and **Table S2**)  DEGs between the C10orf99-transfected NHEKs and empty plasmid-transfected NHEKs (false discovery rate: FDR < 0.05)  Click here for additional data file

Paper: PMC8902463
